Paper: PMC9528311
Gene lists read by software from the paper's tables and supplementary files (Rummagene). Names were converted to human gene symbols, whatever the organism studied; row order is not kept.

Column: v1.xml-Table_1-Gene_Name
Genes (8): SLC3A2, KMO, HAAO, IDO1, TPH1, SLC6A4, SLC7A5, TPH2
